Paper: PMC11408253
Gene lists read by software from the paper's tables and supplementary files (Rummagene). Names were converted to human gene symbols, whatever the organism studied; row order is not kept.

Column: 41380_2024_2441_MOESM2_ESM.xlsx-DEG_Upregulated-Gene
Genes (1544): A2ML1, AASS, ABCA4, ABCC2, ABCC9, ABHD14B, ABHD15, ABHD5, ABL1, ACAA2, ACAD11, ACADS, ACADVL, ACAN, ACAP1, ACOX2, ACP7, ACSF2, ACSL5, ACSM5, ACSS3, ACTL6A, ACTMAP, ACTN4, ACY1, ADAM33, ADAMTS17, ADAMTS7, ADAMTSL4, ADAMTSL5, ADAT3, ADGB, ADGRL4, ADH1B, ADIRF, ADM, ADPRH, ADRA2B, ADSS1, AFF1, AGBL2, AGTRAP, AIFM3, AJUBA, AK1, AKAP19, AKAP3, AKNA, AKR1C3, AKR7A2, AKR7A3, AKT2, ALAS2, ALDH1L1, ALDH3B1, ALDH4A1, ALPK3, ALX4, AMOTL2, AMT, ANAPC16, ANG, ANGPTL2, ANGPTL4, ANKRD37, ANKRD40, ANKRD65, ANO2, ANO6, ANTXR1, ANXA1, ANXA2, ANXA2R, ANXA5, APBB2, APOBEC3D, APOBEC3F, APOBEC3G, APOD, APOL1, APOL3, APOL4, APOLD1, ARAF, ARHGAP17, ARHGAP19, ARHGAP31, ARHGEF10, ARHGEF19, ARHGEF40, ARHGEF5, ARID5A, ARMC3, ARMH1, ARRDC2, ARRDC4, ATAD3C, ATF3, ATF7, ATG4A, ATL3, ATOH8, ATP10D, ATP13A5, ATP2A3, ATP4B, ATP6V0E1, ATRAID, AVIL, AZGP1, B2M, B3GNT7, B3GNT9, B4GALT1, BACE2, BAG3, BAMBI, BATF2, BAZ1A, BAZ2B, BBX, BCAM, BCAN, BCAT2, BCL2L11, BCL2L12, BCL3, BCL6, BCL6B, BCL7C, BCO1, BDH2, BGN, BKGD, BMP4, BNIP2, BOC, BOK, BRCA1, BRICD5, BST2, BTG2, BTN3A1, C10orf105, C11orf16, C11orf96, C14orf180, C14orf93, C1QL1, C1QL4, C1QTNF1, C1QTNF5, C1QTNF6, C1orf198, C1orf56, C1orf87, C21orf58, C2CD2, C2CD4B, C2orf68, C2orf81, C4B, C5AR1, CA12, CA2, CACFD1, CALCOCO2, CALD1, CALML4, CAPS, CAPSL, CARHSP1, CARS2, CASKIN2, CASP4, CASP7, CASTOR1, CAT, CATIP, CAVIN1, CAVIN2, CAVIN3, CBFB, CBR1, CC2D2A, CCDC102A, CCDC121, CCDC146, CCDC159, CCDC180, CCDC191, CCDC33, CCDC40, CCDC60, CCDC69, CCDC78, CCDC8, CCDC81, CCDC88B, CCDC88C, CCDC89, CCDC9B, CCL14, CCL19, CCN1, CD164, CD164L2, CD22, CD2AP, CD302, CD44, CD58, CD99, CDC14B, CDC26, CDC42EP1, CDCA7L, CDH20, CDH23, CDHR4, CDHR5, CDK2, CDKN1A, CDKN1C, CDKN2A, CDKN2B, CDKN2C, CDR2L, CEL, CENPB, CEP152, CERS2, CFAP100, CFAP107, CFAP126, CFAP144, CFAP157, CFAP210, CFAP276, CFAP300, CFAP43, CFAP44, CFAP45, CFAP47, CFAP53, CFAP54, CFAP65, CFAP69, CFAP70, CFAP73, CFAP77, CFAP90, CFAP91, CFAP95, CFAP96, CFAP99, CFB, CFH, CFI, CGN, CGNL1, CHD7, CHI3L1, CHI3L2, CHKA, CHST14, CHST3, CHST6, CHSY1, CIB1, CIDEB, CILK1, CIMAP1B, CIMAP3, CIMIP2B, CKMT2, CLCNKA, CLDN1, CLDN2, CLDN23, CLDN3, CLDN5, CLDN9, CLEC1A, CLEC2B, CLIC1, CLIC6, CLN5, CLTRN, CMC4, CMKLR2, CMTM3, CMTM6, CMYA5, CNGA4, CNKSR3, CNMD, CNN2, CNN3, CNNM3, CNPY4, CNTRL, COL18A1, COL4A1, COL4A3, COL4A4, COL4A6, COL5A1, COL5A3, COL6A1, COL8A2, COL9A1, COLQ, COMT, COPZ2, COXFA4L2, CP, CPAMD8, CPQ, CPT2, CPXM2, CRB2, CREB3L2, CRIP1, CROCC2, CRTAP, CRYAB, CSF1, CSF3, CSPG4, CSRNP1, CSRP2, CT45A10, CTDSP1, CTDSP2, CTNS, CTPS2, CTSK, CTSZ, CXCL1, CXCL10, CXCL11, CXCL16, CXCL2, CXCL8, CXorf38, CYP11A1, CYP20A1, CYP27A1, CYP27C1, CYP2J2, CYP39A1, CYP4V2, CYREN, DAB2, DCST2, DDAH2, DDIT4, DDR1, DENND2A, DENND5A, DGCR6, DHRS3, DHRSX, DIPK2B, DISP1, DLEC1, DLL1, DLL4, DMPK, DNAAF1, DNAAF3, DNAAF5, DNAAF8, DNAH11, DNAI1, DNAI2, DNAI3, DNAI4, DNAJB13, DNAJC1, DNALI1, DNER, DNM2, DNMT3B, DOCK1, DOCK5, DRAM1, DRAM2, DRC10, DRC2, DRC3, DRC7, DRC8, DSG2, DTHD1, DTX2, DTX3L, DTYMK, DUSP1, DUSP10, DUSP16, DYNLRB2, DYNLT1, DYNLT5, DYSF, DZIP1L, ECHDC2, ECHDC3, ECI1, ECI2, ECRG4, EEF1G, EFCAB12, EFEMP1, EFEMP2, EFHC1, EFHD1, EFNA4, EFS, EGFLAM, EHD2, EHD4, EIF4EBP3, ELK3, ELL3, ELOVL5, ELOVL7, EME1, EMILIN1, EMILIN3, EMP1, EMP2, EMP3, ENG, ENKD1, ENPP2, ENTR1, ENTREP1, EPAS1, EPB41L4A, EPCIP, EPHA2, EPHB4, EPHX1, EPHX2, EPS8, EPSTI1, ERBB2, ERBIN, ERLIN2, ESAM, ETS1, ETV4, ETV7, EVA1C, EVC, EYA2, EZR, F11R, F2RL1, F5, FAM107A, FAM111A, FAM167B, FAM181B, FAM222A, FAM227A, FAM81B, FAT1, FBF1, FBLN1, FBP2, FBXL13, FBXL7, FBXO24, FBXW4, FCGRT, FCHSD1, FCN3, FERMT1, FGF1, FGFR2, FGFRL1, FGR, FHDC1, FHIT, FKBP10, FLACC1, FLNA, FLNB, FLNC, FLT1, FLVCR2, FMO3, FMO4, FOLR1, FOS, FOXC1, FOXD1, FOXF1, FOXJ1, FOXO4, FRZB, FSTL1, FSTL3, FTL, FUZ, FXYD1, FXYD3, FYCO1, FZD2, FZD5, FZD8, GABPB2, GADD45B, GADD45G, GAL3ST1, GALK1, GALNT10, GANC, GAS1, GAS2L2, GASK1A, GATA2, GBGT1, GBP1, GBP2, GBP3, GBP4, GCSH, GDF5, GDPD2, GEM, GGT1, GGT5, GJA4, GLB1L, GLB1L2, GLIPR2, GLIS2, GLIS3, GLUL, GMNC, GNA12, GNA13, GNAI3, GNB3, GNG5, GOLGA6L10, GOLGA6L9, GPAM, GPER1, GPIHBP1, GPR146, GPR157, GPR17, GPR35, GPR4, GPRC5C, GPX3, GPX8, GRAMD1C, GRAMD2B, GRIN2C, GRTP1, GSDMD, GSTK1, GSTP1, GTF3C6, GUCD1, GUSB, GYPC, H1-2, H2AJ, H2BC21, H6PD, HADHA, HAGHL, HAPLN2, HAUS5, HBP1, HDAC7, HELZ2, HEPACAM, HEPH, HEXD, HEY2, HEYL, HFE, HGFAC, HHATL, HIC1, HIF3A, HIGD1B, HIP1R, HIPK2, HKDC1, HLA-B, HLA-DMA, HLA-E, HMG20B, HMGB2, HMGN1, HNRNPF, HOATZ, HOGA1, HOXD3, HPD, HPS5, HPSE2, HSPA1A, HSPA1B, HSPA6, HSPB1, HSPB2, HSPB8, HSPG2, HTRA1, HVCN1, HYAL1, HYAL2, ICAM1, ICAM2, ICAM3, ID1, ID3, IER2, IER3, IFI27, IFI30, IFITM1, IFITM2, IFITM3, IFRD2, IGF2, IGFBP2, IGFBP7, IGFLR1, IKBKB, IKZF2, IL15RA, IL16, IL17RC, IL18BP, IL18R1, IL1R1, IL20RA, IL32, IL33R, IL3RA, IL4R, INPPL1, INTS14, IP6K3, IRAG1, IRF1, IRF7, IRX5, ISG20, ISYNA1, ITGA5, ITGA6, ITGB4, ITGB5, ITPKB, ITPR3, ITPRID2, ITPRIP, ITPRIPL2, JMJD6, JPH2, JUNB, JUP, KANK1, KANK2, KANK3, KAT2B, KATNAL2, KCNE4, KCNJ13, KCTD15, KDELR3, KDSR, KHNYN, KIAA0040, KIAA1958, KIF13B, KIF19, KIF1C, KIF24, KIF27, KIF5B, KLF15, KLF2, KLF4, KLHDC7A, KLHL41, KLKB1, KRT18, KRT8, L3HYPDH, LAG3, LAMA4, LAMA5, LAMB2, LAMC1, LARGE2, LAT, LCA5, LCA5L, LCN10, LCN12, LEF1, LEFTY2, LEPROT, LFNG, LGALS3BP, LGI4, LHPP, LIF, LIMD1, LIME1, LIMK2, LIMS1, LITAF, LLGL2, LMF1, LMX1A, LOC105370092, LOXL3, LOXL4, LPAR2, LPIN3, LPP, LRAT, LRATD2, LRMDA, LRP10, LRP2, LRP2BP, LRP5, LRP6, LRRC1, LRRC18, LRRC23, LRRC32, LRRC34, LRRC46, LRRC71, LRRC74B, LRRIQ1, LRTOMT, LSR, LTBP1, LTBP3, LTF, LZTS2, MACF1, MAFF, MAGT1, MAK, MAML1, MAP3K1, MAP3K11, MAP3K15, MAP3K6, MAP3K8, MAPK4, MAPKAPK2, MATN3, MAVS, MC1R, MCL1, MCM7, MCRIP2, MDFI, MDFIC, MDM4, MED11, MEF2B, MEIS1, MERTK, METRN, METRNL, METTL21A, METTL25B, MFGE8, MFNG, MFRP, MGME1, MGP, MGST2, MICA, MID1IP1, MITF, MKNK2, MLKL, MMP14, MMRN1, MMS22L, MOB1A, MOB3C, MOCS1, MORC4, MORN5, MOV10, MPST, MPZL1, MRC2, MRGPRF, MRPL23, MSI1, MSI2, MSN, MSRB2, MSRB3, MSX1, MT1A, MT1E, MT1F, MT1G, MT1M, MT1X, MT2A, MTFR1, MTMR10, MTUS1, MVP, MXI1, MXRA8, MYCBPAP, MYD88, MYL12A, MYLK, MYO10, MYO1C, MYO1D, MYO5C, MYOF, MYORG, MYOT, N4BP2L2, NAALADL1, NACC2, NBPF14, NBPF19, NBPF26, NCBP3, NCMAP, NDE1, NDRG1, NDRG2, NECAP2, NEDD1, NEDD9, NEK11, NEK7, NEK9, NES, NEXN, NFATC1, NFATC2, NFATC3, NFATC4, NFE2L2, NFKB2, NFKBIA, NGFR, NHERF1, NHERF2, NHLRC4, NIBAN2, NID1, NID2, NINJ1, NKD1, NKX2-2, NKX6-2, NLRC5, NMI, NOD1, NOD2, NOTCH1, NOTCH3, NOTCH4, NPC2, NPHP1, NPHP3, NPIPA3, NPIPB15, NPIPB3, NPIPB4, NPIPB6, NQO1, NR4A2, NRM, NSUN7, NT5DC2, NT5E, NTN1, NUAK2, NUP160, NUP37, NUP62CL, NUPR1, NWD1, NXN, NXNL1, ODAD1, ODAD2, ODAD4, ODF2, OFD1, OLFML2A, OLIG1, OLIG2, OMA1, OR7A5, ORAI1, ORAI3, OSBPL9, OSMR, OTUD7B, OTX2, OXTR, P2RY14, P2RY2, P4HA1, PABPC1L, PACSIN3, PAIP2B, PAK2, PAK4, PALLD, PALMD, PAPSS2, PAQR5, PARD3B, PARD6G, PARP10, PARP12, PARP3, PARP4, PARP9, PBXIP1, PCBD2, PCBP4, PCK1, PDGFRB, PDIA4, PDK4, PDLIM1, PDLIM2, PDLIM4, PDLIM5, PDPN, PDPR, PEX2, PFN4, PGF, PHACTR4, PHF11, PHF19, PHF2, PHF21B, PI16, PI4K2B, PIEZO1, PIGN, PIP4K2A, PKD1L2, PKD2, PKN3, PLA1A, PLA2G5, PLAAT4, PLAT, PLAUR, PLBD1, PLCD1, PLCE1, PLD2, PLEKHA4, PLEKHA7, PLEKHB1, PLEKHF1, PLEKHG1, PLEKHG2, PLEKHG4B, PLIN2, PLIN3, PLIN4, PLIN5, PLOD1, PLOD2, PLOD3, PLP2, PLPP5, PLSCR1, PLTP, PLXNB1, PLXNB2, PNPT1, PODN, POGLUT2, POGLUT3, POLD4, POLM, POPDC1, POU2AF1, POU3F2, POU3F3, PPARA, PPFIA1, PPFIBP2, PPIC, PPIF, PPP1R13L, PPP1R14B, PPP1R18, PPP1R1B, PPP1R3B, PPP1R3C, PPP1R3G, PRB2, PRDM16, PRDX4, PRELP, PREX1, PRICKLE3, PRIMA1, PRKD2, PRKX, PRLR, PROCA1, PROS1, PRRX1, PRSS8, PRX, PSKH1, PSMB8, PSMB9, PTBP1, PTGDR, PTGDR2, PTGR2, PTH1R, PTPN21, PTTG1IP, PXDC1, PXDN, PXN, PYGL, PYROXD2, PZP, QRICH2, RAB11FIP1, RAB13, RAB17, RAB20, RAD52, RAI14, RALY, RAPSN, RARG, RARRES2, RASSF2, RBBP8, RBM38, RBM47, RBM4B, RBMS1, RBMS2, RBP7, RBPJ, RBPMS, RBPMS2, RDH10, RELA, REPIN1, REST, RFTN2, RFX2, RFX4, RFXANK, RGCC, RGL2, RGS3, RGS9BP, RHBDF1, RHBDL3, RHOC, RHOD, RHOQ, RIBC1, RIN2, RIPK4, RIPOR3, RND2, RNF114, RNF130, RNF135, RNF213, ROCK1, ROM1, ROR1, ROR2, RORC, RPGR, RPL13, RPL13A, RPL18A, RPL21, RPL23A, RPL27, RPL27A, RPL3, RPL30, RPL34, RPL39, RPL9, RPLP1, RPS11, RPS12, RPS13, RPS14, RPS15A, RPS16, RPS17, RPS18, RPS19, RPS21, RPS25, RPS27, RPS27A, RPS29, RPS3, RPS6, RPS9, RRAD, RRAS, RRBP1, RREB1, RSPH1, RUFY1, RUFY4, RYK, S100A1, S100A11, S100A13, S100A14, S100A8, S100A9, S100B, S100PBP, S1PR3, SAMD1, SAMD11, SAP25, SASS6, SAT1, SAV1, SBNO2, SCAMP2, SCARF1, SCNN1A, SDC4, SDR42E2, SEC11A, SEC14L6, SELE, SELENBP1, SEMA3F, SERF2, SERINC2, SERINC4, SERINC5, SERPINA3, SERPINA5, SERPINB1, SERPINB6, SERPIND1, SERPINE1, SERPINF1, SERPING1, SERPINH1, SERPINI2, SFRP1, SFRP5, SFXN2, SGK1, SGK3, SGMS1, SGMS2, SGPL1, SH2D4A, SH3BP2, SHC4, SHD, SHKBP1, SIGLEC1, SINHCAF, SIPA1, SIX3, SIX5, SKA2, SLC12A4, SLC12A7, SLC12A9, SLC13A4, SLC14A1, SLC15A3, SLC15A4, SLC16A1, SLC16A10, SLC16A12, SLC16A4, SLC16A5, SLC16A6, SLC16A9, SLC22A3, SLC22A8, SLC25A29, SLC26A2, SLC27A1, SLC27A3, SLC28A3, SLC2A1, SLC2A10, SLC2A12, SLC2A4, SLC2A4RG, SLC34A2, SLC35A4, SLC35D1, SLC35F5, SLC35H1, SLC38A10, SLC38A11, SLC38A12, SLC38A3, SLC39A1, SLC39A12, SLC40A1, SLC41A1, SLC43A1, SLC43A3, SLC46A1, SLC4A2, SLC4A5, SLC52A3, SLC5A11, SLC5A5, SLC5A6, SLC66A3, SLC6A16, SLC6A9, SLC7A2, SLC7A9, SLC9A9, SLC9C2, SLCO4A1, SLFN13, SLFNL1, SLPI, SMAD6, SMARCC1, SMIM3, SMIM5, SMO, SMOC1, SMOC2, SMTN, SNAP23, SNAPIN, SNTB1, SNX33, SNX9, SOCS3, SOD3, SORBS3, SOX10, SOX13, SOX18, SOX6, SOX8, SP1, SP100, SP110, SPAAR, SPACA6, SPACDR, SPAG17, SPAG6, SPAG8, SPART, SPATA6, SPMIP6, SPOCD1, SPPL2B, SPSB1, SQOR, SRARP, SRGN, SRPK3, SSH3, ST6GALNAC2, STAT3, STEAP4, STING1, STK33, STK36, STMND1, STOM, STON1, STX11, STYXL1, SUGCT, SULT1C4, SUSD2, SYDE1, SYNE2, SYNE3, SYPL2, SYTL3, SYTL4, SZRD1, TAP1, TAPBPL, TBX15, TBX3, TBX6, TCF12, TCF3, TCF7, TCF7L2, TCFL5, TCN2, TDRD3, TEAD2, TEKT2, TEKT3, TEKT4, TENT5A, TENT5B, TENT5C, TES, TFCP2L1, TGFB3, TGFBI, TGFBR1, TGFBR2, TGFBR3, TGIF1, TGM2, THAP6, TIMP1, TIMP3, TINAGL1, TIPARP, TJP1, TLN1, TLR9, TM9SF1, TMBIM1, TMC6, TMCO4, TMED1, TMEM109, TMEM123, TMEM139, TMEM140, TMEM150A, TMEM165, TMEM176A, TMEM176B, TMEM179B, TMEM185B, TMEM200B, TMEM204, TMEM216, TMEM219, TMEM243, TMEM273, TMEM35B, TMEM51, TMEM54, TMEM72, TMEM79, TMEM98, TMPRSS5, TMT1A, TMX1, TNFAIP8, TNFRSF10B, TNFRSF10D, TNFRSF11B, TNFRSF12A, TNFRSF14, TNFRSF1A, TNFRSF1B, TNFRSF6B, TNFSF13, TNS1, TNS2, TNXB, TOB1, TOB2, TOGARAM2, TP53, TP53I13, TP53INP1, TP73, TPD52L1, TPM2, TPM4, TPP1, TRAF1, TRAF4, TRAM1, TRAM2, TRDN, TREX1, TRIM21, TRIM22, TRIM5, TRIM56, TRIM65, TRIOBP, TRIP10, TRIP6, TRPM3, TRPV4, TSC22D4, TSEN54, TSKU, TSPAN4, TSPAN6, TSPO, TST, TTC21A, TTC29, TTC38, TTC7A, TTLL10, TTLL4, TTLL9, TTR, TUBA1C, TUBA4B, TUBB6, TUBD1, TULP3, TXNIP, TYK2, TYMP, TYRP1, UAP1L1, UBQLNL, UBXN2A, UCN, UHRF1, UNC13D, UNC93B1, UPP1, USP40, VAMP5, VAMP8, VANGL1, VASN, VASP, VCAN, VEGFA, VEGFB, VEPH1, VIM, VMAC, VPS54, VSIG10, VSIG8, VSIR, VWA3A, VWA3B, VWA5B1, VWF, WASF2, WDR38, WDR49, WDR93, WEE1, WFDC3, WHRN, WIPI1, WTIP, WWC3, WWTR1, XBP1, XKR8, XRCC3, YAP1, YBX3, YIF1A, ZBED3, ZBTB42, ZBTB5, ZBTB7B, ZC3H10, ZC3H12A, ZC3HAV1, ZCCHC24, ZFAND4, ZFP36, ZFP36L1, ZFP36L2, ZHX2, ZIC1, ZIC2, ZIC4, ZMAT1, ZMYND10, ZMYND12, ZNF114, ZNF217, ZNF234, ZNF24, ZNF274, ZNF3, ZNF366, ZNF395, ZNF396, ZNF404, ZNF524, ZNF564, ZNF600, ZNF618, ZNF621, ZNF652, ZNF662, ZNF664, ZNF684, ZNF69, ZNF768, ZNF789

Column: 41380_2024_2441_MOESM2_ESM.xlsx-DEG_Downregulated-Gene
Genes (1049): AACS, AAGAB, AARS1, ABCA3, ABCB9, ABCF3, ABLIM2, ACOT7, ACOT8, ACTL6B, ACTN1, ACTR1A, ACTR1B, ACVR1B, ACVR2A, ADAM11, ADAM22, ADAM23, ADAMTS3, ADAMTS8, ADARB1, ADCY1, ADCYAP1, ADD2, ADGRL1, ADRA1B, AGBL4, AJAP1, ALDOA, ALS2, AMER3, AMIGO1, AMPH, ANKRD34A, ANKRD46, ANKRD52, ANXA11, ANXA6, AP1M2, AP1S1, AP2A1, AP2A2, AP2M1, AP2S1, AP3B2, AP3M2, APBA1, APBA2, APBB1, APBB3, APMAP, APP, ARF3, ARF5, ARFGEF3, ARFIP2, ARG2, ARHGAP28, ARHGAP32, ARHGDIG, ARHGEF11, ARHGEF17, ARHGEF28, ARHGEF7, ARMCX2, ARPP21, ASNS, ASPHD2, ATCAY, ATOH7, ATP1A1, ATP1A3, ATP2B2, ATP6AP1, ATP6V0A1, ATP6V0C, ATP6V0D1, ATP6V0E2, ATP6V1B2, ATP6V1C1, ATP6V1E1, ATP6V1G2, ATP8A2, ATXN3, ATXN7L3, B3GNT4, B4GALNT1, B4GALT5, B4GALT6, B4GAT1, BABAM2, BAG4, BASP1, BCL7A, BDNF, BEND6, BEX1, BEX2, BEX4, BEX5, BFSP1, BHMT, BMERB1, BRINP1, BRINP2, BSCL2, BSN, BTBD10, BTBD8, BTBD9, BTRC, C12orf43, C19orf12, C1orf115, C1orf52, C1orf94, C2CD2L, C2orf80, C5orf22, CA10, CACNA1A, CACNA1B, CACNA1C, CACNA1D, CACNA1F, CACNA1I, CACNB1, CACNB3, CACNB4, CACNG2, CACNG3, CADM2, CADM3, CALHM1, CALY, CAMK1, CAMK1D, CAMK2N1, CAMKK1, CAMKK2, CAMSAP3, CAPN1, CARM1, CARNMT1, CBLN4, CCAR2, CCDC136, CCDC177, CCDC6, CCDC85A, CCK, CCKBR, CCNB1, CD200, CD8A, CD99L2, CDC37, CDCA5, CDH10, CDH13, CDH2, CDH22, CDH9, CDK14, CDK16, CDK17, CDK20, CDK5, CDK5R1, CDK5R2, CELF2, CELF3, CELF4, CELSR2, CELSR3, CEP170B, CERS6, CGREF1, CHD5, CHRM1, CHRNA3, CHRNA6, CHRNB2, CHST1, CITED2, CKMT1A, CKMT1B, CLCN4, CLCN6, CLEC19A, CLEC2L, CLIP3, CLSTN1, CLSTN3, CLUL1, CNGB1, CNNM1, CNRIP1, CNTN4, CNTN5, CNTN6, CNTNAP1, COG1, COL19A1, COL26A1, COP1, COPG1, COPS7A, CORO1A, CORO2A, CORT, CPEB3, CRACDL, CRMP1, CRTAC1, CRY2, CS, CSMD1, CSMD2, CSMD3, CSNK1D, CSTPP1, CTPS1, CX3CL1, CYP4X1, CYRIB, DACT1, DAGLA, DCAF6, DCLK3, DCTN1, DCTPP1, DDX25, DENND6B, DEPDC5, DERL1, DGKE, DGKG, DGKQ, DHDDS, DHX33, DIRAS1, DIRAS2, DLEU7, DLGAP1, DLGAP2, DLK2, DLX2, DMTN, DMXL2, DNAJA3, DNAJC12, DNAJC30, DNAJC5, DNM1, DOCK3, DOP1B, DPF1, DPH1, DPP4, DRP2, DSTYK, DUSP26, DUSP3, DYNC1LI1, DYRK1B, DZIP3, EEF1A2, EFNB3, EFTUD2, EGR3, EHD3, EID2, EIF4A2, ELAPOR1, ELAVL1, ELAVL2, ELAVL4, ELOVL4, ELP3, EML5, ENC1, ENO2, ENSA, ENTPD4, ENTPD6, EOLA2, EPHA10, EPHA7, EPHB6, EPM2AIP1, ERC2, EXOC7, FAIM2, FAM131B, FAM133A, FAM163B, FAM168B, FAM171A2, FAM174A, FAM174B, FAM216A, FAM217B, FAM241B, FAM3C, FAM81A, FARSA, FASN, FAT2, FBXL2, FBXO16, FBXO44, FFAR4, FGF14, FGF9, FIG4, FIGNL1, FKBP1A, FLRT3, FMNL1, FNDC9, FOXK2, GABARAPL1, GABBR2, GABRA4, GABRD, GAP43, GARNL3, GAS7, GDAP1, GDAP1L1, GDI1, GFOD2, GFRA2, GGA3, GGCT, GGT7, GLP2R, GLS, GLS2, GNAL, GNB1, GNG3, GNL3, GNPDA1, GNPTAB, GOT1, GPHN, GPI, GPR158, GPR160, GPR83, GPR88, GPRASP2, GPRASP3, GPRIN1, GRB2, GREM2, GRIA4, GRIK2, GRIK5, GRIN1, GRIN3A, GRIPAP1, GRM1, GRM2, GRM7, GRP, GRPEL1, GSE1, GSK3A, GTF2F1, GUCA1C, GUCY1A1, GUCY1B1, GYPE, HARS1, HAS1, HECW1, HECW2, HK1, HLF, HMCES, HMGA1, HMOX2, HOOK1, HPCAL1, HPCAL4, HPRT1, HRH2, HS3ST4, HSDL1, HSPA12A, HSPB3, HTR1E, HTR5A, HYCC2, ICA1, ICE1, IDH3A, IDH3B, IGSF10, IGSF3, IL36R, INA, INCENP, INPP4A, INPP5F, INSIG2, INTS5, IPCEF1, IQSEC2, ISLR2, ITPKA, ITPRID1, JAKMIP1, JAZF1, JOSD1, JPT1, KBTBD6, KCNA1, KCNA4, KCNAB2, KCNB1, KCNB2, KCNC1, KCNC2, KCNC3, KCNG1, KCNG3, KCNH1, KCNH7, KCNJ4, KCNJ9, KCNK1, KCNQ5, KCNS2, KCNT1, KCNV1, KCTD12, KCTD4, KDM8, KHDRBS3, KIAA0513, KIAA1549, KIAA1549L, KIF12, KIFAP3, KIRREL3, KLC1, KLC2, KLHDC10, KLHL12, KLHL18, KLHL35, KNDC1, KRAS, L1CAM, L3MBTL2, LAMTOR3, LARGE1, LARP1, LASP1NB, LDB2, LGALS8, LHFPL4, LIMK1, LIN7A, LINGO1, LINGO2, LMO7, LMTK2, LMTK3, LNP1, LNX1, LPA, LPCAT4, LRFN2, LRFN5, LRP11, LRRC4, LRRC47, LRRC55, LRRC73, LRRC8B, LRRTM1, LRRTM4, LRTM2, LSM11, LSM14B, LYPD5, LYPD8, LYRM9, LYST, MACROD2, MAD2L1BP, MADD, MAEL, MAGEF1, MAGEL2, MANEAL, MAP1B, MAP1S, MAP2K1, MAP3K12, MAP3K9, MAP7D2, MAPK1, MAPK8, MAPK8IP3, MAPK9, MAPRE3, MAPT, MARK2, MAST3, MATCAP2, MB21D2, MBLAC1, MBLAC2, MCHR1, MCHR2, MDH1, MDH2, ME3, MEAF6, MED10, MED27, MEF2A, MEF2C, MEF2D, MGAT5B, MKRN1, MLIP, MLLT11, MMS19, MNT, MOAP1, MPP1, MPP2, MPPED2, MRPL1, MRPS17, MRPS18C, MRPS27, MS4A15, MSANTD1, MTA3, MTCH1, MTMR6, MTMR9, MYADM, MYBBP1A, NAP1L2, NAP1L3, NAP1L5, NAPB, NAPG, NCALD, NCAM2, NCDN, NCKIPSD, NDEL1, NDFIP1, NDN, NDRG3, NDRG4, NECAB1, NECAB2, NECAB3, NECAP1, NEURL4, NEXMIF, NFKBIE, NGEF, NHLH1, NIPAL2, NISCH, NIT2, NLK, NOC2L, NOCT, NOMO1, NOP58, NPFFR2, NPM2, NPTN, NPTX1, NPTXR, NRCAM, NRG3, NRGN, NRN1, NRSN2, NRXN1, NRXN3, NSG1, NSG2, NT5DC3, NUAK1, NUDCD3, NUDT11, NUDT15, NUDT18, NUDT4, NUMBL, NXPH2, OAZ1, OLFM1, OLFM3, OPRK1, OPTN, OR2W3, ORC2, ORC5, OTOGL, OTOL1, OTUB1, OTUD5, P2RX5, PAK1, PAK5, PAK6, PANX1, PARP2, PARPBP, PCDH11X, PCDH20, PCGF3, PCLO, PCMT1, PCSK2, PDCD2, PDE10A, PDE1B, PDE2A, PDE4D, PDE8B, PDHX, PDP1, PDPK1, PDXP, PDZRN4, PEX11B, PEX19, PFKP, PGAM1, PGAP4, PGBD5, PHF23, PHF24, PHYHIP, PI4KA, PIANP, PIGS, PIGZ, PIK3C2G, PIK3CB, PIN1, PIP4P1, PISD, PITHD1, PJA1, PKM, PLD3, PLEKHA2, PLPPR5, PLXNA4, PNCK, PNMA1, PNMA3, PNMA6A, PNMA8A, PNMA8B, POLR3B, POLR3K, POP7, PPFIA2, PPFIA3, PPFIA4, PPIH, PPIP5K1, PPM1H, PPME1, PPP1R11, PPP2CA, PPP2R1A, PPP2R5B, PPP2R5D, PPP5C, PRCC, PRDM10, PRDM8, PRDX2, PREP, PRKAA2, PRKACA, PRKACB, PRKAR1B, PRKCE, PRKCZ, PRMT8, PRPF19, PRPH2, PRRC2B, PRRT2, PRRT3, PSMA4, PSMB2, PSMD13, PSMD2, PSMD3, PSMD5, PSMD7, PSMD8, PTCHD1, PTDSS1, PTHLH, PTMS, PTPN3, PTPN5, PTPRJ, PTPRN, PTPRR, PTPRS, PTPRT, PUM1, PVR, PWWP3B, R3HDM1, RAB11FIP5, RAB12, RAB1A, RAB35, RAB3A, RAB40A, RAB40C, RAB6B, RAB6D, RABGGTA, RABIF, RAC3, RALA, RALGPS1, RANBP9, RAP1GAP2, RAP2B, RAPGEF2, RAPGEFL1, RASA2, RASGEF1C, RASGRP1, RASSF5, RBFOX2, RBFOX3, REEP1, REEP5, RETREG2, RGMB, RGS4, RGS7BP, RGS8, RHOV, RIMBP2, RIMKLA, RMND1, RNASEH2B, RND1, RNF112, RNF121, RNF123, RNF157, RNF175, RNF187, RNF41, RNPS1, ROCK2, ROS1, RPH3A, RPL7L1, RPUSD3, RRAGA, RRAGB, RRP12, RRP36, RSPO1, RSPO2, RTCA, RTL10, RTN3, RTN4, RTN4R, RTN4RL1, RTP1, RUMY2, RUNDC1, RUNDC3A, RXFP1, RYR2, SAAL1, SACS, SAE1, SAMD12, SCAMP1, SCAMP5, SCN1A, SCN2B, SDR16C5, SEC61A2, SEH1L, SEMA3C, SEMA3E, SEMA4F, SENP8, SERP2, SERTAD4, SERTM2, SEZ6L2, SFTPD, SFXN3, SGPP2, SGSM1, SH2D4B, SH2D5, SH3BGRL2, SH3GL2, SHF, SHISA9, SHOC2, SIDT1, SIN3B, SIPA1L2, SLBP, SLC12A5, SLC16A2, SLC17A5, SLC17A6, SLC17A7, SLC1A6, SLC25A12, SLC25A14, SLC25A22, SLC25A4, SLC25A44, SLC29A1, SLC2A13, SLC2A3, SLC2A6, SLC30A3, SLC35D4, SLC35F3, SLC35F4, SLC36A1, SLC39A10, SLC39A3, SLC5A7, SLC60A1, SLC6A17, SLC7A14, SLC7A4, SLC8A2, SLC9A2, SLC9A6, SLC9A7, SLC9B2, SLCO4C1, SLIT1, SLIT3, SLITRK3, SMAP2, SMIM12, SMIM13, SMIM43, SMKR1, SMYD3, SNAP25, SNAP47, SNAP91, SNCA, SNCB, SNU13, SOCS7, SOWAHB, SPATA7, SPATS2, SPOCK1, SPRN, SPRYD3, SPTB, SPTBN4, SPTSSB, SREBF2, SRGAP3, SRPK2, SRRD, SRRM4, SSTR1, SSTR3, STAU2, STIM1, STK31, STK32C, STOML1, STOX2, STRIP1, STX1A, STX1B, STXBP1, SULT4A1, SUMO3, SUPT4H1, SV2A, SV2B, SYBU, SYN1, SYN2, SYNGR1, SYNPR, SYP, SYT13, SYT3, SYT6, SYT7, TAC3, TAFA2, TAGLN3, TANC2, TBC1D22B, TBC1D24, TBC1D25, TBCC, TBR1, TCAF1, TCEAL2, TCEAL5, TCEAL6, TCEAL7, TCERG1, TCF25, TECPR1, TEF, TENM3, TERF2IP, TESPA1, TGFBRAP1, THOC3, THUMPD1, THY1, TIAM1, TIAM2, TIMM17A, TIPE1, TM2D3, TM9SF4, TMEFF2, TMEM108, TMEM121B, TMEM127, TMEM130, TMEM145, TMEM169, TMEM179, TMEM196, TMEM215, TMEM35A, TMEM52B, TMEM59L, TMEM63B, TMEM63C, TMEM70, TNIP3, TOLLIP, TOMM22, TPI1, TPM3, TPMT, TPRG1L, TRAK1, TRAPPC14, TRIM3, TRIM37, TRIM46, TRIO, TSHZ2, TSPAN13, TSPAN7, TSPYL1, TSPYL4, TSPYL5, TTPAL, TUBA1B, TUBA4A, TUBA8, TUBB, TUBB2A, TUBB3, TUBG1, TWF2, UBA1, UBE2B, UBE2E2, UBE2O, UBE2QL1, UBE2T, UBE2V1, UBFD1, UBL7, UBQLN2, UBR7, UCHL1, UNC13A, UNC13C, UNC5A, UNC5D, USP11, USP5, USP7, UST, VAMP2, VDAC3, VIPR1, VPS18, VPS26A, VPS26B, VPS33B, VPS36, VPS4A, VSNL1, VTA1, VWA5A, VWA7, WDR82, WSB2, XRCC6, XTBD1, YPEL5, YWHAG, YWHAH, ZCCHC17, ZDHHC22, ZFPM2, ZMAT2, ZMAT4, ZNF25, ZNF324, ZNF365, ZNF436, ZNF98, ZNRF1, ZYG11B

Column: 41380_2024_2441_MOESM3_ESM.xlsx-qPCR_probe_list-Unnamed_0; 41380_2024_2441_MOESM3_ESM.xlsx-qPCR_probe_list-Unnamed_3; 41380_2024_2441_MOESM3_ESM.xlsx-qPCR_probe_list-Unnamed_6
Genes (32): ACAN, ACTB, ADAM23, ADAMTS3, ADAMTSL4, ADCYAP1, B2M, BCAN, BDNF, C4B, CACNA1C, CACNA1F, CACNA1I, CHST3, CXCL11, CXCL8, DGCR6, GABRA4, GAPDH, IL1B, IL33R, MEF2C, MMP14, MMP9, NRXN3, OTX2, RSPO1, SEMA3E, SERPIND1, SPOCK1, SYN1, VCAN
